Paper: PMC11785752
Gene lists read by software from the paper's tables and supplementary files (Rummagene). Names were converted to human gene symbols, whatever the organism studied; row order is not kept.

Column: 41540_2024_479_MOESM1_ESM.pdf-3-Nodes
Genes (9): IL18, COL10A1, TNF, IL17A, IL4, ACAN, IL12A, IL6, IL10

Column: 41540_2024_479_MOESM1_ESM.pdf-4-IGF1
Genes (10): CCL22, GRN, TIMP3, MMP3, VEGFA, CRYGC, MMP9, CSF2, MMP13, GDF5

Column: 41540_2024_479_MOESM1_ESM.pdf-5-Nodes
Genes (13): IL10, CRYGC, IL17A, IL12A, IL18, IL6, TNF, CCN2, IL4, IGF1, COL10A1, ACAN, CCL22

Column: 41540_2024_479_MOESM1_ESM.pdf-6-CSF2
Genes (9): MMP9, GRN, MMP2, MMP1, GDF5, MMP3, TIMP3, MMP13, VEGFA
